Paper: PMC4388387 (part 2 of 3)
Gene lists read by software from the paper's tables and supplementary files (Rummagene). Names were converted to human gene symbols, whatever the organism studied; row order is not kept.

Column: pone.0122333.s005.xlsx-public_lists_of_WTG_details-Van_der_Flier_et_al_2007; pone.0122333.s005.xlsx-270_WTG_up-Van_der_Flier_et_al_2007; pone.0122333.s005.xlsx-30_WTG_up-Van_der_Flier_et_al_2007
Genes (100): RHEB, HES6, SLC19A1, NLE1, BYSL, UTP14A, DDX56, CDK4, ETV4, METTL1, SOX9, NXT1, MYC, MRTO4, FAM89B, SLC7A5, RRP12, SCD, WDR3, RABEPK, CD44, SF3A2, CDCA7, SLC29A2, WDR77, RRP7A, PDCD11, FARSA, ENC1, SRM, MET, DDX20, NOB1, YAP1, TREX2, DCUN1D5, CEMIP, MYBBP1A, RRP1B, CDKN3, EIF5A2, SLC3A2, MRPS26, POLR1C, SORD, PHLDA1, DKC1, CD320, ETS2, IMP4, HILPDA, PPIL1, SLC39A10, NIFK, TP53RK, TRMT1, RRP9, MRPL36, TWNK, DDX21, CLDN2, NOC3L, ODC1, ZNF703, NOP56, MRPS30, DDX10, AURKB, HEATR1, GAR1, PPAN, TMEM97, EXOSC4, CAD, TEAD4, NOP16, CDC25A, SOX4, CDT1, SINHCAF, POLR1B, WDR74, ZPR1, CRTAP, WDR12, GEMIN5, FOXQ1, MRPS12, CTPS1, ZNF593, UBIAD1, TSPAN5, ZNF511, UTP4, XPOT, POLR1D, EXOSC9, NPRL3, HNRNPDL, COG8

Column: pone.0122333.s005.xlsx-public_lists_of_WTG_details-Van_der_Flier_et_al_2007_1; pone.0122333.s005.xlsx-270_WTG_up-Van_der_Flier_et_al_2007_1; pone.0122333.s005.xlsx-30_WTG_up-Van_der_Flier_et_al_2007_1
Genes (30): MTFP1, STAMBPL1, FUT4, GEMIN4, MRPL15, GEMIN6, RRP15, ZNRF3, TFB2M, EPHB3, PRMT5, APEX1, IL20RA, DIMT1, MRPL12, EPDR1, AXIN2, PATZ1, PIGW, RHOBTB3, KCNE3, DHX33, POLR3C, MYB, TBX3, SLC5A1, CRIPTO, ASCL2, LGR5, ID3

Column: pone.0122333.s005.xlsx-public_lists_of_WTG_details-Van_der_Flier_et_al_2007_3; pone.0122333.s005.xlsx-30_WTG_up-Van_der_Flier_et_al_2007_3
Genes (9): ASCL2, PPIF, MYC, AXIN2, LGR5, BMP4, ZNRF3, MRTO4, KITLG

Column: pone.0122333.s005.xlsx-public_lists_of_WTG_details-Mokry_et_al_2012_1; pone.0122333.s005.xlsx-178_WTG_down-Mokry_et_al_2012; pone.0122333.s005.xlsx-6_WTG_down-Mokry_et_al_2012
Genes (2419): CDNF, SNAP23, CORO2A, LMBRD2, HOOK2, DPH5, MLLT3, MRAS, CUL4B, B4GALT5, DECR2, DYNC1I1, CYP4F11, PIK3R2, ARHGDIB, NRL, RANBP6, IGFL2, RAB22A, SLC44A4, COG1, MYOF, MAP2K3, RBMS2, ZNF703, SULT1C2, CD63, SLCO2B1, TP53INP2, MYG1, BACH1, RIN2, HOXB7, ATP6V1E1, TNFSF10, ZMYM6, RHOF, ASB8, BDKRB1, NEDD4L, COPZ1, MRO, CPT1A, RNASEL, IRF6, PLCD1, SFXN3, ACADVL, RSAD2, GSPT2, SEC62, GALNT5, ZC3H7A, PNKP, CLINT1, ASL, CEP104, NPL, UNC13B, FLCN, LRRC31, KCTD1, AP3S2, BTBD9, DENND6B, IFIT3, CYBB, AKR1C3, THBS4, CTTNBP2NL, ARHGAP42, RNH1, PEX39, NUDT6, GOLT1A, PLS1, PROM2, SEC31A, PLEKHA6, CRLF3, KRT80, ZNF3, CHMP2B, CAMK2D, CDS1, CLTA, DSE, LIME1, ACAT1, DET1, DUSP16, SIDT1, SDSL, SOX6, MIA3, ST6GALNAC1, RENBP, RTL8C, IGL, SYS1, TTC12, PDE4DIP, MARVELD2, HSPG2, OPTN, FAM110C, UGGT1, MAPK1IP1L, CPEB3, EPHA2, HIBADH, FEZ1, TMEM126B, PMM2, NAT9, NFKBIZ, NAV1, C1D, PCDHB7, SNX17, CCNC, ATG5, ZNF622, ASCC1, TRNAU1AP, PPP1R15B, BRF2, MAN2B2, GPRC5A, NUDT9, RPS23, PBX1, VPS25, PECR, RHBDF1, ECH1, CHMP4B, TRAPPC6B, VAMP8, SPDEF, PSG3, YOD1, GSTK1, H2BC12, EPSTI1, NRAS, PLXNA3, CHPF2, CARS2, OTUB2, ESPN, PLAAT3, RHD, SOD3, TMEM50A, SMIM14, ZMYM3, CDC50A, COG6, SCIN, HEMK1, AIG1, FMO4, TIGD1, UFM1, STING1, NDEL1, ERCC1, SACK1E, ANKRD13D, ZSCAN16, RHOQ, CCDC97, PLEKHA1, FUT4, SEC16B, SYN3, ALS2, COPG1, IL10RB, PRKAG2, DOCK9, PCDHB14, MYH9, TMEM41B, DYNLT3, CCNG1, HSPA1A, CLDN4, PCGF1, RFX5, BMP2K, EDEM1, GSAP, IDS, ITSN2, PLCXD3, FMO5, AGA, SPATA2, CA4, NDFIP2, MGAT2, RSPRY1, RHOB, MAPK3, DUSP8, RPL22, NTPCR, CAP2, TRIQK, CDKN2B, FBXL5, STRN, FHIP2A, ISX, TMTC3, MED11, CAV2, NCOA2, ETV3, MST1, COX20, PRKAB2, ANKRD40CL, ETHE1, CTAGE9, EIF3H, SRSF11, ARL5B, INPP4B, HNF4G, IRGQ, RHCE, TPCN1, SEPSECS, GMPPB, PPARA, PPP1R36, ATL2, PRAC2, SCAND1, KDM4A, GDA, RNF145, TM9SF3, TAGLN, CD177, PCF11, C14orf180, PRKCD, CAPN8, SERPINF2, ST3GAL1, SDCBP, FBXL18, CUL7, PIAS1, ARL6IP5, VWA5A, GNAT2, AGPS, ATP6AP1, CTBS, ATL3, MINDY3, ASPH, EME2, SIL1, SIM2, TWF1, RNF170, SERPINB1, MBTPS2, SHROOM3, TPM1, LAMB3, PLPP5, BCL3, SPRED1, PPIP5K2, ATP9A, IFI35, RHBDD1, CAPRIN2, PEX7, RPS15A, TAP1, SERINC1, IDH1, FAM76A, SCN8A, HOXB3, DYNC2LI1, DPH3, OGG1, AK9, SYTL2, SESN3, USP2, MXD1, DXO, MYO1F, MRPS14, BBS10, EMP1, TBC1D19, RP2, KLF7, CCNP, TRNP1, GPR108, PFKFB1, ACAP2, CERS2, C3orf38, CLCN3, STAM2, HES1, TMEM53, ADGRG6, TRIM37, ANKMY2, TFF3, HYAL1, EGF, HRK, EIF3G, VILL, GMFB, ASB9, RGS2, SGTB, PTPRK, INPP1, SLC35F5, B3GNT5, CTTN, PPP1R15A, KRT10, KIAA0513, GM2A, STYK1, RNF123, TMEM139, HECTD3, TMEM235, TRADD, CYP2J2, SLITRK1, BTG2, TANK, SPTLC3, EZR, VPS37A, GGACT, RRAS, ALG2, BTN3A3, RNFT1, DYNC1LI1, EXOC7, HIPK3, LRRTM2, PEX6, GRAMD1B, RRAGA, CD24, NOL3, PDZK1, STAP2, TNFRSF12A, ARL17A, CFAP418, SREK1IP1, ASAH1, GALNT18, CD151, SATB1, VPS9D1, LCN2, PRSS3, SGSM1, BCAS1, ITGAV, DENND2A, FCHO2, PBLD, PEX19, AHNAK, SULT2A1, RNF141, MEI1, LRRC19, TCF7L1, GLS, BTN2A1, MYO1E, RABGAP1L, PPP2R1B, FANCF, GOLGA5, PNMA1, SFT2D3, SP110, KCNK5, RUFY3, ABAT, ACTA2, SLC26A11, RORC, MUC12, TRANK1, ASTE1, PCP4, SPA17, PTPN21, MGST3, LAMB2, TRHDE, DNAJC30, NT5C3A, RAB9A, PI3, SUMF1, SPATS2L, PLCD3, ITFG1, KCTD11, TMEM245, WT1, ASAP2, GCC2, ARFGAP3, EAPP, MUC2, CFL2, ENAH, PGPEP1, YIPF3, IFIT1, CLDN23, SELENOS, PAOX, FAM241A, HEBP2, ELF3, SOCS4, RIT1, ATP6V1C1, HOXB9, STUB1, MITF, HELQ, NBR1, GABRB3, ATXN1L, FGD3, GARIN5A, SERPINB8, AAMDC, CYP2C18, ARSA, SQSTM1, SLC30A7, CCDC125, PNPLA8, GRAMD2B, TCF7L2, MFSD11, SPATA20, DUSP22, SSH3, LAIR1, IGBP1, PKP2, DTX3L, MTTP, EHD1, CYSRT1, MCFD2, AXL, ZBTB7C, FHIT, SLC39A5, GNE, WWC3, COG5, MEIG1, ADO, PPP1R16A, OSBPL11, MIMS1, JAK3, KDM4C, RBM7, ATP6V1G1, ACBD4, MUC5AC, CFTR, CTNND1, ARHGEF37, STK36, HEXA, GALK1, PLSCR3, LATS2, CBX8, SKAP2, P4HA2, RAB2A, MOGAT3, SNX3, ARMC9, AMMECR1L, SLC2A11, CHD9, TSKU, MATCAP2, PEX16, MUC3B, KLK11, ZNF451, NDFIP1, PLCXD1, TAFA5, VAMP7, PAK1, EFR3A, GCNT2, SNX9, RNF41, BIRC2, H2BC12L, DAZAP2, GATC, NOP53, C6orf52, PAM, TMEM263, LTBP2, SLC10A7, TGFA, C1RL, PLA2G10, GABARAPL1, SEMA3C, ZCCHC10, ZNF654, C9orf72, SGMS2, ETFRF1, CCDC51, GLDN, ACADSB, PIGV, PLEC, KDM5B, SLC33A1, RAB12, FBXO8, PLXNB2, NUFIP2, TGFB1I1, JOSD1, SOX30, HCCS, INTS6, CCDC88C, OSBPL9, NAB1, TNFRSF14, PHYH, PARD6B, UGT8, TMEM135, SLC30A1, LIPH, BAIAP2L1, ADPRM, NEK8, BORCS7, SPINK4, B4GALT1, ATP6V0D1, PMEPA1, TSPAN4, DUSP10, ITM2B, FAHD1, AGBL5, USF3, MAN1A2, ICA1L, SDCBP2, CYCS, LTBP1, SUCO, RNF14, USO1, SLC29A3, EPS8L3, ZNF91, RNF146, SIPA1L2, IDNK, TM2D1, ZNF467, PJA2, BRI3, KLF4, SMARCE1, SLC28A2, ABCA7, NOL4L, ETFB, GAREM1, ENKUR, UBE2H, LRRC8C, MIER1, SFTA2, HIPK2, TYW5, ASAP3, TTC8, MPZL3, PINK1, EHHADH, RBM3, MALL, HOXA11, RND3, NCEH1, MYL6, HIGD2A, ZNF264, LGALS4, IRS2, USP32, UBE2J1, MOSPD2, MTMR2, TNRC6C, EEIG1, MKNK2, PLS3, SCGB2A1, ITM2C, LMO7, TCTN1, MEX3C, DYNC1I2, TIMP1, LPAR5, ARSD, PPP2CB, TRIM4, RTCA, BTN3A1, ME1, ARF4, EIF4A2, AREG, RARRES1, WDR13, SPG11, WDR41, FAM177A1, ICAM4, LONRF3, CCDC92, PHF21A, NAAA, EXOC8, PATJ, DLG3, PLAC8, ARRDC3, C1orf56, STX12, ID2, MPL, CYP39A1, SLC35C1, SELENBP1, GLYCTK, PEX11G, SPSB1, NIT1, TRAF7, FAM174A, ADD3, ZBTB41, E2F3, PRPF40A, HSPA1L, UGT2B17, LDAH, GPR39, NCOA4, VEPH1, TMEM182, ABI1, F11R, MYO6, TLR3, MTMR9, ZNF575, PIK3R3, LARGE1, ACOX1, WIPF2, FCGBP, TPSB2, PRSS2, GALNT2, RPL35A, SP100, RAB38, PPP1R13L, FOSL2, AGRN, FNDC11, VSIR, KCNN1, WDR5B, UGDH, TMEM219, HOXA13, SPACA9, ADAM9, CREBRF, DMXL1, TSPAN3, TRIP6, UGT2B15, EPB41L5, RAP1GAP, EDEM2, PLEKHB2, PLAT, SIDT2, ZYG11B, YWHAZ, EFCAB14, HMGCL, ZBTB7B, FGFBP2, SLC27A1, BET1, HOXB6, CLIC5, UGT2B28, GAGE1, TRIM6, LXN, TMEM125, DEFB1, PHF1, WARS2, MCTS1, GPER1, CD8A, C22orf39, TUBB2A, GOSR2, PAFAH2, APPL2, YTHDF3, DOP1A, TBX19, C9orf85, SACK1B, NHERF4, VPS37B, TCTA, ARL8B, CEBPA, NYNRIN, ANPEP, MLPH, ARL1, FTH1, DHRS1, TOM1L2, NHEJ1, DORIP1, KLHDC7A, DLGAP4, WBP2, UFL1, VAMP2, SERPINA1, FOS, C3orf52, ETFDH, POFUT2, PSMB8, ATP5IF1, LAMC1, YBEY, RAB18, ATP2C1, CMBL, MAFF, GALNT3, SPTY2D1, UGCG, STX6, STAT4, ZBTB7A, AKR1B10, BCL2L1, TENT2, ATOSA, TCP11L1, YIF1B, AHR, NEK11, ECHDC2, MYO5C, MICAL1, SAMD13, EBAG9, ALDH3B2, ITGB5, PDE4C, EVI5, CTNNA3, GDPD1, CGRRF1, FRY, DNASE1L1, CCDC9B, BTNL3, IFIT2, SLC9D1, OSBPL1A, RO60, HSPA13, SLPI, GCNT3, STS, OPN3, POLR3A, IBA57, ENTPD7, DUSP5, G3BP2, NUDT4, EVI5L, CEACAM5, ZFYVE26, RPL36AL, SERPINI1, SLC35E3, TMEM92, C1orf116, DOLK, GGT1, EPS8L1, PLSCR1, PCCB, SH3BGR, LRP10, ANKRD13C, CA12, HDAC6, ANO6, PPP2R5B, ITPKC, KCTD18, GSTA4, ERCC4, TP53I3, LGALSL, TCF12, SPATA18, CCDC30, HEPH, PLSCR4, SLC1A1, ARPC3, DNAI4, FNDC3A, GOLGA1, TGFBR2, TKFC, CEACAM7, RTN4, SLC39A11, C1QTNF6, ANTXR2, TLR9, NOSTRIN, FLNB, CLTB, WWTR1, ARL8A, VTI1B, LEPROT, B3GNT6, SEMA6A, KCTD10, NR0B2, GABARAPL2, PLLP, YRDC, ALK, TMEM143, SEC23B, NECAP1, AHCYL2, BEST1, GLB1L, ZMYND12, AP1G2, PTBP2, S100A6, MMEL1, TSPAN13, ABCC3, INAVA, RPS6KC1, ARFGEF2, LANCL2, FBLIM1, CBS, THG1L, CEP83, CHM, TCAIM, GFPT1, TLCD4, RDH11, FOXP2, EPM2AIP1, ZNF446, CAPN12, EPB41L1, SMPDL3B, TMCC1, HS3ST3B1, SP140L, ABCA3, TCIRG1, USE1, HGSNAT, SH3BGRL2, EID1, JUNB, GJB1, GPR162, SERF2, GK, MFSD1, USP3, HAPSTR1, SDHAF4, ACTR8, SLC35E4, FUOM, CDA, KRT20, CASP7, SLC35D1, EML2, NCOA3, IAH1, RIPK3, RELCH, FRMD4B, ROCK1, LNX2, YIPF2, SEMA4G, PAPOLG, KDM6B, CASK, POMZP3, ALDH4A1, INO80C, ZKSCAN4, AFG2B, ZNF75A, RNF217, SLC26A6, TMF1, IDUA, CARNMT1, EXT1, PSORS1C1, OTUB1, FBXL17, FRMD5, MXI1, GFER, SHROOM1, IL33, RGS10, MACROH2A1, RAB4B, IL18, APOL2, GIPC1, ATAT1, ZG16, ELMOD2, KIAA1217, DAB2, CDH1, CES4A, SLC16A5, C19orf33, FEZ2, CARD16, NDUFAF3, LDLRAP1, LBH, ARMCX3, DHRS12, RSPH3, PTPN12, PMP22, ACBD5, SLC12A6, MFSD6, VAT1, ARHGDIG, ABRAXAS1, OSCP1, CD74, PGM1, EMC3, PRSS33, CCNYL1, ANKRD50, XBP1, MTM1, RNF139, TMEM254, BBS12, RRBP1, RNF19A, PYCARD, SLC25A13, PIK3IP1, RIPK2, DUSP3, FAM149B1, CIAPIN1, CERCAM, KIAA1143, CALB2, OSGIN1, MTHFD2L, LIPA, PFDN5, BCL10, TTC14, TUBA1A, SNX2, CRACR2B, LGR4, FOXO1, PARP9, NT5C2, KRCC1, SLU7, IFI27, SAR1B, MYOM3, BEST4, TINAG, MGAT4B, POLR3D, ADIRF, CYTH2, YPEL2, REEP3, NR1H3, AACS, BAG1, SOS2, ATG12, CREB3L1, GBF1, TRPM6, VEZT, TVP23B, HNF4A, SMYD2, CALCOCO1, LUM, PPARGC1A, CFAP68, IP6K2, FUT2, DCUN1D1, IGF2R, SLC25A43, PAG1, CPPED1, HRCT1, TSC22D3, CSTB, ZSCAN31, SYNPO, LINS1, SIRT5, NFE2L1, DZIP3, SNX20, GDF15, SPATA7, KPTN, KIF13B, FAM120A, F2RL1, FLRT3, ZNF513, CIDEC, HIC2, SLC44A5, TRIM69, B3GALT6, TRPM3, E2F5, INTU, ARC, NAT2, RABAC1, N4BP1, ARHGAP45, RAB29, PSORS1C2, FAM50A, C2orf42, PLAUR, ANKRD12, CYB5D2, CPT2, PLEKHM1, EPAS1, ARNT, FSD1L, VN1R2, VIPR1, PCMTD2, AMMECR1, PPP2R3C, MSN, CD59, BCKDHB, NKIRAS2, PROSER2, MPPE1, LAMP1, SMCR8, NOL7, TMEM168, CLCN5, SLC25A34, TRPT1, HID1, LAMB1, PTPN6, KLHL28, ATG101, RPL15, MROH1, GCLC, IQGAP1, TUBB2B, PTS, ZC4H2, SPTAN1, KRT19, LAMC2, GANC, LRRC1, RRAS2, ALDH2, NMI, PDCD4, TMEM69, ALPI, CCDC186, RNF113A, TPSAB1, YAP1, LDLR, USH1C, C1orf21, LYZ, DELE1, NHSL1, PHYKPL, SELENOP, ALS2CL, SLC20A2, MED23, ITM2A, EXD3, CNBD2, SPCS3, KDM8, WASHC4, CACNA2D4, LYSMD3, AZI2, PPARG, TMEM117, UBXN1, HADHB, NOX1, PIGP, DNAJB9, MUC13, ZNF197, RBM47, CFAP52, CTNNA1, KLF6, RILP, HKDC1, MTMR6, HIF3A, RAB3D, ORMDL2, PIGR, ARMH1, MTCH2, ZDHHC3, PDIA3, SQOR, ZNF626, RNF103, GIT2, GOLGA3, MROH2A, LAMA5, PPP6C, ACP2, VTA1, TMED5, CLDN12, ANXA11, TFG, SLC33A2, PRCP, RNF38, C1orf226, PDE9A, SPRY2, ITPRID2, LRCH1, ZFYVE16, MOB3A, FABP6, TFF1, PNRC1, GGT6, TMEM170A, KBTBD3, PPM1A, DNAAF4, IHH, CCDC32, IDI1, PLD1, LY86, ESRP2, TBC1D2, LRPPRC, ATL1, AP3S1, ST13, CBX4, SMIM20, FER, TOX, ELL2, YIPF6, C6orf120, HOXA7, HS1BP3, RAB37, CD164, OAS1, AK7, ABCC6, AKR1C1, CCR10, INSIG2, PARVA, ELF1, KDELR3, SLC35F6, NR4A2, TRABD, USP54, TRIM31, DPF3, GLB1, PICALM, ALPK1, SNX14, UBL3, PHF11, LY6G5C, IFT43, AQP6, PRSS8, PALLD, CLIC3, GALNT1, LRRC37A3, TPD52, CCN1, UST, PERP, UBR1, SPINT1, RIMS3, MAP3K5, CYP3A5, DQX1, NR3C2, NQO1, GNG12, KLC4, IFI16, CCDC68, SELENOM, HRH1, H2BC5, TRAPPC1, SULT1A2, CLK4, PPP3CA, VAMP3, IBTK, LRRC73, IGF2BP3, XK, SH3BGRL, KIFC2, RRN3, MFAP3L, BEST2, HERC4, TRIM36, ZNF226, NCF2, TTC39A, TRMT1L, B9D1, MARCHF2, CDC73, SLC35D2, S100A10, TOR4A, PAPSS2, MEF2C, ADSS1, TFF2, POLD4, C19orf12, HTATIP2, DICER1, MLF1, B3GALT4, DNAJC16, SERINC2, DBT, ATXN7L3B, DMAC2, HYI, SATB2, CAAP1, PPFIBP2, PTEN, METTL27, DNAJB14, WIPI1, TMC4, NMNAT1, PDE6A, ATP2B1, SH3GLB1, CUL5, DEAF1, DPP4, NECAP2, EIF5A2, DPY19L3, TSNAXIP1, GOLGA8B, PAN2, LACTB2, TPRG1L, PLA2G15, PLAAT4, JUP, TIMP4, MISP, MAGIX, STXBP2, SLC35A2, GMPR2, BTBD16, ITSN1, FNIP1, GTF2A2, S100A16, RAP1B, FOXQ1, SLC22A23, C1orf52, CYB561D2, TP53INP1, CAPG, TJP2, CPTP, RIMOC1, CTDSPL, P4HB, NGEF, DUSP19, IPCEF1, SH3KBP1, RASSF1, RAB5B, ZNF33B, IFITM10, IFT22, ALAS1, ACSL1, FRMD3, CEACAM6, TAF1D, SPTLC1, CYP4F2, SLC24A1, BRAP, CPT1C, LAMTOR3, PRMT2, SMPDL3A, FZD5, RNF114, RDH10, EPHX1, SLC50A1, TRIM29, PLA2G6, APOOL, TUBAL3, DCP2, NKAPD1, SH2D4B, PLPP6, AHNAK2, MYH13, AMN, DST, UFSP1, STARD10, ZFP36L2, CASP1, GDI1, TUT7, SPIB, SLC8A1, H2AC8, IGFBP6, IRS1, RELB, NAT1, LPP, GALM, PDS5A, HOMER2, MAN2B1, P2RX5, ALCAM, NRN1, RASL10A, C18orf32, FMOD, TMEM87B, TAX1BP1, PRSS16, EFNB2, BCL2L10, HMGCS2, ERBIN, PPP1R3B, ALDH1L1, TST, THAP6, ATP9B, ATG16L1, AQP11, HNMT, SPSB2, CORO1B, KLK10, WDR44, SHC2, SLC35B3, PLIN2, NEU1, CXCL1, NCSTN, HMGA2, C4BPB, PTRHD1, TMEM134, AASS, DUSP4, EGR1, ATP7A, CALB1, MYLK, MPI, SCRN2, HIGD1A, OSBPL10, CALCOCO2, LGALS3, ARHGAP29, C11orf52, TSNAX, LMNA, UBR4, LAMP2, TMEM61, CCR9, LGALS9, PLCXD2, DYRK1B, NKIRAS1, LDHD, PPM1L, HERPUD2, ACY3, CCNT2, PDLIM1, SLC37A1, RAB3GAP2, MRPL33, CHRNB3, ANAPC16, DDIT3, GATA6, HBP1, C4orf33, RUFY2, BTC, DHX58, DNAJB4, TP53AIP1, PGGT1B, SIRAL1, MYORG, LNP1, CCDC22, DGKA, PPIC, RBM41, STX4, THAP1, LPL, CDH12, TRIM22, LRP1, TMEM65, MUC6, SPATA12, PTP4A2, TMC6, CDC16, EXD2, LRIF1, ITGB6, C11orf58, LAMA3, KIAA0319L, BCL9L, P4HTM, TMEM242, NLRC5, FOXA1, LIG4, SLC25A45, RAB8B, NUDT7, SELENOK, GSDMB, FBXO3, COA3, CCNDBP1, CA13, TM4SF4, RPL37, SLC45A4, PIGB, SECISBP2L, PEX12, SULT1A1, XDH, STAT1, NKAIN4, SPTBN1, PDE4D, VPS4B, S100A14, CCDC126, IL1R2, MTARC2, CDC42EP2, ZNF606, UVSSA, TLE6, OAZ3, HPGD, RNF128, EPB41L4B, BIRC3, TMEM178A, PLK2, ZFAND6, SHD, JAG1, LPXN, IFI27L2, TMEM144, COXFA4L3, STKLD1, AKR1C2, GNS, ZZEF1, KLK1, GRN, SLC39A13, PPIL2, ALDH3B1, BCL6, REEP5, ROCK2, TSPAN8, ZNF70, DCAF17, DNAH1, C5orf15, BET1L, FOLR1, OSBPL7, ARL14, SC5D, METTL15, GSTT1, S100A1, BMPR2, TRMT10A, RAB30, WWC2, CAT, TNFSF15, WWP1, DNAH2, S100A2, NUCB2, TNS3, SETD3, BHLHE41, SPIRE2, ICAM2, PHACTR2, PTK6, LTA4H, FAM8A1, ADH1C, RAB11A, MACC1, NT5E, KTI12, PDXDC1, SEC24D, SEMA3B, ALG9, EIF2A, STX7, NINJ2, GNB1, RBKS, RARS1, FXYD3, CAP1, AFF4, SFN, CAPN2, PSEN1, CTR9, ALG14, PRKAG1, ARRDC4, FKBP1A, SLC67A1, RPL28, FEM1B, PSD3, MEF2A, SLC35A3, COX8C, TNIP1, AKAP3, SPINK1, PPP1R10, TMEM198, PLEKHA8, ANXA2, CDH17, DMAC1, PEPD, CA1, XRN1, PSMD1, HNRNPLL, CSTF2T, GPCPD1, SEC24A, DHRS7, R3HDM2, TMEM60, TMBIM1, CCPG1, MIB1, WDFY3, SLC35A5, ZBTB4, PTPRF, TBC1D23, CAPN9, HEBP1, CRK, SWT1, CCDC90B, GRAMD1C, DPY19L4, ERN2, TRIOBP, RASEF, SCYL3, NIPAL2, RABGGTB, ATG13, SLC67A2, ITGA3, FAM114A2, IMPA1, LACTB, CHMP1B, MTUS1, PLXNA2, MAML2, SGPP1, EXOC6, AGL, MICALL2, ATP6V1H, RBM4, SEL1L3, RBM5, CFAP70, ORAI3, RDX, ALDH1A3, LMTK1, PRR15L, LEPROTL1, ADGRF5, KIF1B, TJP3, UBTD2, LACC1, MACO1, NDRG3, SUSD1, ERLIN2, CHMP5, SHTN1, ZFP36, CASP5, SLC17A5, CALU, TRAM1, TMEM140, DUSP6, TOMM20, ANKRA2, BHLHE40, NSUN3, PPP1R2, SLC25A35, PRKCH, SSR4, THSD4, RRAGC, ZFAND3, VIL1, ALDH1A1, TMEM45B, SNX16, ZNF621, MORC3, PPP1R14D, ANXA4, XPR1, SLC38A7, CEACAM1, TRPM4, MOB3B, RAVER2, CDC42, HOXB13, UBLCP1, WBP1L, EIF3D, TMTC1, MICAL2, COL9A3, YPEL5, SSR3, EHF, BPHL, CNKSR1, LMAN2L, TARBP2, CRADD, DGKD, HIPK1, CDC42BPA, KRT7, TMEM63C, ANXA3, EIF2AK3, SLC7A7, GUCY2C, HSD17B2, RAB25, PRKAR1A, TRIB1, RNF32, ACTN4, CCN2, PROS1, ARLN, ITGB4, STARD4, C11orf71, TMEM87A, ACSF2, FNTB, MEGF6, PLAG1, BMP3, TRAF4, FCAMR, YIPF5, IVNS1ABP, ADK, CRYL1, HGD, MGLL, AFTPH, OSTM1, RAP2C, NEIL1, SMIM24, MUC17, GATAD1, HMOX1, RAB11FIP1, STX19, ERP27, ABHD12B, SLC25A20, GSN, SPAG7, LARP1B, FDX1, ERLN, ZMIZ1, PCED1A, SDE2, MFSD8, CACNG8, ALPL, PHPT1, ABCC10, GOLIM4, MTHFR, GJB5, PCSK6, SPHK2, SMIM19, GUCD1, ZMAT5, CYSTM1, RPUSD4, PFKFB2, DPP8, PRSS22, ARAF, MBNL3, SEC23A, RNF111, GLRX, CAMSAP2, TMEM256, LIMA1, UBXN8, CNOT7, RIGI, CABP4, SLC44A3, KDM6A, RNF144A, WNT10A, PEX11A, S100A4, INO80B, ZSWIM7, MUC5B, JRKL, RNF186, SGMS1, CAVIN3, SLC41A2, SSTR1, ATP11B, COX15, STK31, PDCD6IP, SAMD9, MACIR, DMKN, TRIM27, KIFAP3, AGFG1, MARCKS, SLC7A11, BCAR3, PIP5K1B, RPS27L, PDZD11, SH3RF2, ANKRD46, TAF7, ZFYVE1, TLN2, HLA-E, CDC37L1, NAGK, DNAJC10, SFTPB, TAFA2, XPNPEP3, RSU1, HADHA, C6orf62, ATP8A1, HERC6, TXNDC17, PYY, METTL25, LETMD1, AGR2, PRAP1, GMPPA, CEP120, AMPD3, CAPZB, LMNTD2, CYP2B6, MID1IP1, SLC25A46, PTPN9, MRPL10, ACOX2, HEXIM1, HINT1, ACSM3, TPP1, NMRK1, UBR5, RNF148, ACAA1, PLPP1, SERPINE2, CASD1, FRS2, RETREG1, PTPRR, PDLIM5, TRIM15, BPNT1, QPRT, GDAP2, SAT2, ZNF346, FBXO28, TSPAN1, GALE, DHPS, ENPP5, ATP10B, IL32, MYO1A, COPB1, GSTZ1, CCDC102A, SNX4, ATG4A, MARCHF1, ST7, GATM, TDG, CTSA, POFUT1, EXOC4, TAF12, CRIM1, AMN1, ATP10A, PDLIM2, S100P, RILPL1, SRGAP1, FNDC3B, ISG20, MAP3K9, TMEM102, SH2D3A, FAM120AOS, MOV10, PCMTD1, RMDN1, GOPC, CLN5, CASP4, DDX60, WNK4, TMUB2, MAP7, TSPAN12, TMEM167A, H2BC21, SOCS6, TMEM106B, COMMD9, GLMP, CCL28, GALK2, COQ10B, LRSAM1, KLF3, FRAS1, POLE4, RABIF, LRP12, FBXW10, CMTR2, ZFAND2A, BCAM, SPATA17, RAB27B, GSR, ERMAP, SBF2, SEC14L1, MYO7B, ACOT8, MIGA1, CLIC1, H2AJ, MYO5A, SLC25A24, MYDGF, EXOC1, HAVCR2, ISG15, CLYBL, CAPN5, ATOSB, DGKQ, ZNF776, PRKAA1, ZNF320, ELMO3, UBA7, TSACC, PLXNB1, PNKD, SH3RF1, NHERF1, EVL, ACTR10, B2M, CCRL2, CSNK1G1, DCTN1, ACBD3, SPAG9, KLHL9, RNF11, AQP3, CBR4, HERPUD1, TRIM5, DDA1, WDR26, ZG16B, BKGD, S100A11, AKR7A3, JUND, CTDSP1, ACSL4, ZNF45, DGKH, DENND1B, DDC, MAML3, ADPRHL1, RBIS, PPFIA3, EDEM3, KLK12, MCTP2, ERC1, JPH2, CBLC, TSPYL4, ALG13, SENP2, SEC24B, CLCN4, ACER3, TRIM38, APOM, DNAJC15, TRIP4, GJB3, KLF5, HSD17B1, TNNC1, LYRM1, ATP6V0C, ZNF277, ACAP3, KIT, VCL, EAF1, SMARCA2, TDRD7, BLVRB, HOXA10, CEBPD, JPT1, TET2, C12orf75, ULBP2, MED7, CPEB4, SPPL2A, NAPG, LILRA5, SERP1, RGS3, USP25, LYPLA2, SLC2A5, SEMG1, TRAPPC14, CSF2RA, SEZ6L2, GSKIP, PTGS1, MKNK1, PXN, ARCN1, ANXA1, SSR1, UBE4A, DOK4, SLC66A3, CITED2, TSG101, H2AC6, GASK1B, RPL31, HDHD3, VPS33B, SRI, FLNA, KLF2, SEC23IP, GNPTAB, EPHX2, B3GNT9, BLCAP, NECTIN2, LHFPL2, GIPC2, BCO1, GK3, CREB3, TMEM260, CASP8, DAGLA, ATP5MG, SLC35B4, ANKRD45, ALDH3A1, SPON2, TOP6BL, LURAP1L, SAMD8, IQGAP2, SLC75A1, MMUT, GULP1, PPP2R2A, LAMTOR1, LMF1, THTPA, MAN2C1, AP1AR, SIAE, KCNC3, VPS28, SLC9A1, MUCL3, OLAH, BCL2L14, PRRG1, MMP28, KRAS, KCTD21, AJUBA, IFT172, XPNPEP1, GOLGA2, LENG8, NOTCH2, CCNG2, PTPRH, ANK2, GADD45B, DHRS9, TOB1, CSNK1D, PRRC1, ACTMAP, GLTPD2, FABP1, TNFSF13, SBSPON, RAB24, KANSL1L, IRF9, PGLS, DHRS3, SRPRA, DMAP1, NUDT13, LNX1, SEC22B, LHFPL4, IFI6, SIRT7, GALNT7, LTF, SYNJ2BP, ERLEC1, UBE2R2, ZNF581, TMEM116, MARVELD1, CLTRN, RHPN2, ICA1, PTP4A1, BDKRB2, MVP, MAP3K7, SCRN3, TNIK, USP48, AP2A2, ZBTB34, FBXO16, RAD17, KRT8, PDZK1IP1, FAM162A, MTMR11, NR1H2, MAT2B, CFB, KLF9, H2AC25, CPEB2, TLCD1, BTN3A2, PCDHB10, CCDC24, RNPEPL1, PRRG2, SPRING1, SAMD5, CAST, CBR1, MOSPD1, FAM114A1, EREG, HLA-DMA, PLA2G12A, CALD1, GBP3, PANK3, TTC3, AVEN, RPL23, TRIM42, TAX1BP3, RSPH1, TCEAL1, TCEAL8, GOLPH3L, DIP2B, MIDN, GNAQ, CAVIN1, FFAR4, C2orf72, TOR1AIP2, AGR3, LGALS1, CHMP2A, TOM1L1, USP47, SHOC2, NET1, BBIP1, TMED4, HBEGF, TOX4, ITCH, TRAPPC13, AKIRIN1, PCYOX1, ZNF274, ILDR1, GGPS1, PEX11B, HACD1, PSMC2, MAST4, ZNRF2, SAMTOR, TMEM59, ENPEP, ATP8B1, SERPINB5, ESRRG, SLC46A1, EEF1A1, CES2, REG4, CRTAP, PTK2B, RNF13, SMAP1, GCH1, AGO4, PDIA5, PSMA5, CRIP1, H3C10, CYP4V2, MECOM, RGS5, PHLDA2, BCL2L13, GCOM1, GTPBP2, DGAT1, CREBL2, DSC2, CTH, MPZL2, PKIB, SCP2, BDH2, CAMK2N1, IL1RN, ANAPC13, DEF8, ERGIC3, OASL, GPX8, PRKAB1, ATP6V1A

Column: pone.0122333.s005.xlsx-public_lists_of_WTG_details-Tomimaru_et_al_2013; pone.0122333.s005.xlsx-270_WTG_up-Tomimaru_et_al_2013; pone.0122333.s005.xlsx-30_WTG_up-Tomimaru_et_al_2013
Genes (18): PLCD4, MMP7, ANXA1, CADM1, ASPH, IRS1, SPP1, JAG1, ADGRG1, CD81, AXIN2, CAMK2N1, GPR12, CLDN2, CCN5, CD24, STK17B, FZD9

Column: pone.0122333.s005.xlsx-public_lists_of_WTG_details-Herbst_et_al_2014; pone.0122333.s005.xlsx-270_WTG_up-Herbst_et_al_2014; pone.0122333.s005.xlsx-30_WTG_up-Herbst_et_al_2014
Genes (117): ZNRF3, NME1, FKBP7, POLR3G, ABHD6, FAM216A, COQ8A, ASCL2, AXIN2, DHX33, QSOX2, SLC16A10, DKC1, BDNF, RCL1, ECE2, EDAR, UBE3D, DEPDC7, TMEM97, CCNB1IP1, CTNNB1, SORD, MAOB, NAV2, IMP3, MCAM, NOP2, MEX3A, PAICS, KLHL29, SLC9B2, SEMA3F, HSD11B2, WDR74, BCS1L, ISM1, DDX20, CDC25A, ABCB1, GLS2, KATNB1, RSL1D1, KCNJ8, RFC3, BCL2L15, WFDC9, NPTX2, SFXN4, GAD1, BCL11A, RABEPK, MCOLN2, DPYSL3, SCLY, LDLRAD3, HPCAL4, CTDSPL, NCR3LG1, APCDD1, PLD6, PIK3AP1, SLC6A16, SLC7A2, PTDSS1, KIF9, NIFK, TEX10, NAV3, TMEM80, CSTF3, GJA3, FGF9, TMEM177, SLC2A3, SKP2, PDCD2L, RNF43, RNF44, NREP, ADCY3, RORA, CEMIP, GEMIN5, SNU13, ADSL, CR2, SLC4A8, DCAF4, SUSD4, KCNJ5, ACTR3B, NLE1, BCL2L11, PXK, MATR3, SMPDL3B, MDN1, SPTLC3, ADAMTS19, VSNL1, HAS2, RPIA, FGF18, BEGAIN, TXLNG, GALNT6, SLC5A6, PPP2R2C, AIF1L, CCNO, FXN, MYC, TNFRSF19, CD83, CD44, TFB2M

Column: pone.0122333.s005.xlsx-public_lists_of_WTG_details-Herbst_et_al_2014_1; pone.0122333.s005.xlsx-178_WTG_down-Herbst_et_al_2014; pone.0122333.s005.xlsx-6_WTG_down-Herbst_et_al_2014
Genes (197): HFE, PLEC, MGLL, MALL, ITM2C, MICAL2, PLCE1, FNDC3B, SNRK, MLPH, AFAP1, LRRC75A, TBC1D9, CHD9, TFF2, STAM2, BCL10, S100A10, ASPH, CLIC5, SMIM14, DMXL2, KRAS, NACC2, PSD3, PARP9, TPM4, GALNT7, ABR, DENND1B, SLC41A2, YIPF5, ZYG11B, EHD1, IL13RA1, CDK19, KLF4, TDRD7, ATP7A, TMEM139, SH3KBP1, APOL6, TOB1, LEPROT, NAT1, ITPRIPL2, RNF19A, TIMP4, TSPAN1, RBM47, GPRC5A, TAPBPL, B4GALT1, GNE, SLC44A1, ARHGAP42, KIAA1671, NIBAN2, SBF1, ARHGAP29, CAMK2D, ITGA3, PLLP, YWHAZ, LMO7, S100A6, CAPN8, AHNAK, SPRY2, SPTBN1, PLAAT4, KRT7, KLHDC2, ELF3, SBSPON, WDR20, EFNB2, CD59, SLAIN2, PDE9A, TPM1, MUC13, LRP10, CEACAM1, MEIS2, CXXC5, GSN, MARCKS, TAX1BP3, SVIL, ENPP4, ARMC8, RBPMS, AP1S2, IFIT3, TFAP2C, NEDD9, MBNL1, TINAGL1, AKR1C3, PTGR1, CD9, SAT1, NT5E, LPGAT1, DUSP3, ZNF148, IRF1, ENSA, CAPN2, TXNRD1, OSTM1, LYST, USP32, SLC35D2, TMEM87B, SGMS1, SDC4, ZNF846, KRT80, GULP1, CFLAR, RUFY2, TRIM38, THSD4, KIAA0232, RDX, EMP1, SPATS2L, GBP3, TRAPPC6B, HSPA1A, KRT15, RAP2B, TMEM92, LPP, NET1, SLC16A5, TJP2, MYOF, OTUD1, ECH1, BCL2L13, BST2, BAD, MYEOV, NDEL1, MEGF9, TAB3, ARF6, ITGB6, NTN4, ALDH3A2, ITFG1, CCDC9B, CTNND1, ADGRG6, POLD4, THBS1, CYSRT1, RAB2A, DAAM1, TNS3, IQGAP2, FHL2, KHNYN, LAMTOR3, LDLR, TCF7L2, SMPD1, DUSP5, C19orf33, SPINT1, PLD1, OSBPL1A, AHNAK2, PRR15, ID1, B3GNT3, KLHDC7A, PWWP2A, FZD5, SQOR, DHRS3, ABCC3, IFI35, UBE2H, CDKN2B, RAB3B, SCNN1A, MACROH2A1, TRERF1, RBMS2, NCEH1, HGSNAT, STYK1, FNIP2
